Gene lists read by software from the paper's tables and supplementary files (Rummagene). Names were converted to human gene symbols, whatever the organism studied; row order is not kept.

Genes (5): CDKN1A PPIA TP53 CDKN2A LMNB1
Column: fragi-05-1466281.nxml-TABLE_1-Human_gene

Paper: PMC11685203
